Gene lists read by software from the paper's tables and supplementary files (Rummagene). Names were converted to human gene symbols, whatever the organism studied; row order is not kept.

Genes (5): LCK MYD88 KMT2D H1-2 CD58
Column: vdab143.nxml--Gene
Caption: PCNSL and guided treatment. Although these mutations have all been linked to hematologic malignancies (**Table 1**)  MSK-IMPACT Report From CSF ctDNAMYD88KMT2DCD58HIST1H1CLCK

Paper: PMC8557694
